Gene lists read by software from the paper's tables and supplementary files (Rummagene). Names were converted to human gene symbols, whatever the organism studied; row order is not kept.

Genes (20): IL17A, IL4, SOX2, IL22, CXCL5, CCR5, GAPDH, IL13, RPLP0, IL5, IL2, STAT3, NANOG, CXCL12, IL10, KLF4, IL17RA, CX3CL1, IL6, POU5F1
Column: SCI2018-1716246.nxml--Gene
Caption: and negative for HLA-DR, CD14, CD19, CD34, CD45, and for the key marker CD9 (**Table 2**)  Flow cytometry results of progenitor cellsHLA-DRCD14CD19CD34CD45CD73CD90CD105CD9

Genes (7): THY1, CD9, CD34, PTPRC, CD14, CD19, NT5E
Column: SCI2018-1716246.nxml--Unnamed_0
Caption: and negative for HLA-DR, CD14, CD19, CD34, CD45, and for the key marker CD9 (**Table 2**)  Flow cytometry results of progenitor cellsHLA-DRCD14CD19CD34CD45CD73CD90CD105CD9

Paper: PMC5971255
